Paper: PMC4243378 (part 2 of 2)
Gene lists read by software from the paper's tables and supplementary files (Rummagene). Names were converted to human gene symbols, whatever the organism studied; row order is not kept.

Column: 13059_2014_494_MOESM1_ESM.xlsx-S1_6_Gene_sets_CIITA_BIs-Monocytes_IFN_CE_marks
Genes (65): ACTB B2M CALHM6 CD74 CXCL10 CXCL9 ETV6 FBXL18 FTH1 FTL GBP1 GBP2 GBP5 GLUL H1-4 H2BC21 HAUS5 HLA-A HLA-B HLA-DMA HLA-DMB HLA-DOA HLA-DPA1 HLA-DPB1 HLA-DQA1 HLA-DQB1 HLA-DRA HLA-DRB1 HLA-DRB5 HLA-E HLA-F IDO1 IL16 IRF1 JUNB KLF6 LYZ MAFB MOG MYBPC2 NCF4 NFKBIA OLFML2A PLEK PSMB8 RAB4B RALGDS RFX5 RPS9 SAT1 SGK1 SOCS1 STAT1 TM4SF20 TNFSF10 TPP1 TRIM26 TRIM69 TSPOAP1 USF1 WDR74 YEATS4 YES1 ZFP36 ZNF672

Column: 13059_2014_494_MOESM1_ESM.xlsx-S1_6_Gene_sets_CIITA_BIs-Monocytes_IFN_CIITA_not_RFX5
Genes (201): ACTB ACTR2 ADCY7 AHR ALOX5 ALOX5AP ANKRD22 APOL2 ARF6 ARPC1B ASGR2 ATP6V1C1 B2M BACC1 BCL6 BRD2 BSCL2 C6orf62 C9orf72 CALHM6 CAP1 CCDC174 CCDC57 CCDC9B CCL2 CCL8 CCNL1 CCR1 CD274 CD68 CD7 CD81 CD86 CDC5L CDKN1A CEBPB CIMAP1B CIRBP CLEC10A CMKLR1 CTBS CTSB CTSZ CYB5D2 DDAH2 DENND4A DENND4B DMXL2 DPAGT1 DUSP28 DUSP6 DYNC2I2 EEF1A1 EIF1 EIF4A1 ENTPD1 ERLIN2 ETF1 ETV6 FGL2 FIZ1 FOS FOXN2 FTH1 FTL G3BP2 GBP1 GBP5 GLUL H1-2 H2BC5 H3-3B H4C8 HEXIM1 HLA-DQA1 HLA-DQB1 HNRNPH3 IFI16 IFI30 IFNGR1 IL15 IRF1 IRF2 IRF2BP2 IRF7 JUN JUNB KDM4A KHDC4 KLF6 KLF7 KLHDC7B KRTCAP2 LAP3 LCP2 LRCH3 LY9 LYZ MACC1 MAFB MANF MED28 MEMO1 MEPCE MGAT1 MPDU1 MS4A14 MS4A7 NABP1 NAGK NCKAP1L NDUFA6 NDUFAF3 NEK9 NFKBIA NOP53 NSRP1 NUDT15 PCGF1 PCYT1A PLAAT4 PLEK PLEKHO1 PPP1R10 PRMT2 PTK6 RAB10 RAPGEF2 RGS5 RHBDF2 RHOQ RNF135 RNF149 RNF181 ROCK1 RPL12 RPL28 RPS27 RSRP1 RXRB SAT1 SCAF1 SCAF11 SCO2 SEC23IP SETDB2 SGK1 SIGLEC7 SIRPB1 SLAMF7 SLC25A19 SLC25A47 SLC2A6 SLC39A13 SLC43A2 SOCS1 SP1 SPG11 SRRM1 SRSF3 SRSF5 SRSF7 ST3GAL1 STAT1 STK40 SYNGR2 TAGAP TINF2 TIPARP TLR10 TM6SF1 TMBIM4 TMEM259 TMSB4X TNF TNRC6B TOMM40L TPM3 TRA2B TRIM38 TRMO TSPOAP1 TSSC4 TXNIP TYMP TYROBP UBP1 UQCR10 USO1 USP15 USP42 YES1 ZBTB4 ZC3H4 ZEB2 ZFAND5 ZFP36L1 ZMPSTE24 ZNF223 ZNF267 ZNF484

Column: 13059_2014_494_MOESM1_ESM.xlsx-S1_6_Gene_sets_CIITA_BIs-Monocytes_IFN_nonMHC_all_CIITA
Genes (222): ACTB ACTR2 ADCY7 AHR ALOX5 ALOX5AP ANKRD22 APOL2 ARF6 ARPC1B ASGR2 ATP6V1C1 B2M BACC1 BCL6 BSCL2 C6orf62 C9orf72 CALHM6 CAP1 CCDC174 CCDC57 CCDC9B CCL2 CCL8 CCNL1 CCR1 CD274 CD68 CD7 CD74 CD81 CD86 CDC5L CDKN1A CEBPB CIMAP1B CIRBP CLEC10A CMKLR1 CTBS CTSB CTSZ CXCL10 CXCL9 CYB5D2 DENND4A DENND4B DMXL2 DPAGT1 DUSP28 DUSP6 DYNC2I2 EEF1A1 EIF1 EIF4A1 ENTPD1 ERLIN2 ETF1 ETV6 FBXL18 FGL2 FIZ1 FOS FOXN2 FTH1 FTL G3BP2 GBP1 GBP2 GBP5 GLUL H1-2 H1-4 H2BC21 H2BC5 H3-3B H4C8 HAUS5 HEXIM1 HNRNPH3 IDO1 IFI16 IFI30 IFNGR1 IL15 IL16 IRF1 IRF2 IRF2BP2 IRF7 JUN JUNB KDM4A KHDC4 KLF6 KLF7 KLHDC7B KRTCAP2 LAP3 LCP2 LRCH3 LY9 LYZ MACC1 MAFB MANF MED28 MEMO1 MEPCE MGAT1 MPDU1 MS4A14 MS4A7 MYBPC2 NABP1 NAGK NCF4 NCKAP1L NDUFA6 NDUFAF3 NEK9 NFKBIA NOP53 NSRP1 NUDT15 OLFML2A PCGF1 PCYT1A PLAAT4 PLEK PLEKHO1 PRMT2 PSMB8 PTK6 RAB10 RAB4B RALGDS RAPGEF2 RFX5 RGS5 RHBDF2 RHOQ RNF135 RNF149 RNF181 ROCK1 RPL12 RPL28 RPS27 RPS9 RSRP1 RXRB SAT1 SCAF1 SCAF11 SCO2 SEC23IP SETDB2 SGK1 SIGLEC7 SIRPB1 SLAMF7 SLC25A19 SLC25A47 SLC2A6 SLC39A13 SLC43A2 SOCS1 SP1 SPG11 SRRM1 SRSF3 SRSF5 SRSF7 ST3GAL1 STAT1 STK40 SYNGR2 TAGAP TINF2 TIPARP TLR10 TM4SF20 TM6SF1 TMBIM4 TMEM259 TMSB4X TNFSF10 TNRC6B TOMM40L TPM3 TPP1 TRA2B TRIM38 TRIM69 TRMO TSPOAP1 TSSC4 TXNIP TYMP TYROBP UBP1 UQCR10 USF1 USO1 USP15 USP42 WDR74 YEATS4 YES1 ZBTB4 ZC3H4 ZEB2 ZFAND5 ZFP36 ZFP36L1 ZMPSTE24 ZNF223 ZNF267 ZNF484 ZNF672

Column: 13059_2014_494_MOESM1_ESM.xlsx-S1_6_Gene_sets_CIITA_BIs-Monocytes_IFN_nonMHC_not_known_targets_all_CIITA
Genes (214): ACTB ACTR2 ADCY7 AHR ALOX5 ALOX5AP ANKRD22 APOL2 ARF6 ARPC1B ASGR2 ATP6V1C1 B2M BACC1 BCL6 BSCL2 C6orf62 C9orf72 CALHM6 CAP1 CCDC174 CCDC57 CCDC9B CCL2 CCL8 CCNL1 CCR1 CD274 CD68 CD7 CD81 CD86 CDC5L CDKN1A CEBPB CIMAP1B CIRBP CLEC10A CMKLR1 CTBS CTSB CTSZ CXCL10 CXCL9 CYB5D2 DENND4A DENND4B DMXL2 DPAGT1 DUSP28 DUSP6 DYNC2I2 EEF1A1 EIF1 EIF4A1 ENTPD1 ERLIN2 ETF1 ETV6 FBXL18 FGL2 FIZ1 FOS FOXN2 FTH1 FTL G3BP2 GBP1 GBP2 GBP5 GLUL H1-2 H1-4 H2BC21 H2BC5 H3-3B H4C8 HEXIM1 HNRNPH3 IDO1 IFI16 IFI30 IFNGR1 IL15 IL16 IRF1 IRF2 IRF2BP2 IRF7 JUN JUNB KDM4A KHDC4 KLF6 KLF7 KLHDC7B KRTCAP2 LAP3 LCP2 LRCH3 LY9 LYZ MACC1 MAFB MANF MED28 MEMO1 MEPCE MGAT1 MPDU1 MS4A14 MS4A7 NABP1 NAGK NCF4 NCKAP1L NDUFA6 NDUFAF3 NEK9 NFKBIA NOP53 NSRP1 NUDT15 OLFML2A PCGF1 PCYT1A PLAAT4 PLEK PLEKHO1 PRMT2 PTK6 RAB10 RALGDS RAPGEF2 RGS5 RHBDF2 RHOQ RNF135 RNF149 RNF181 ROCK1 RPL12 RPL28 RPS27 RPS9 RSRP1 RXRB SAT1 SCAF1 SCAF11 SCO2 SEC23IP SETDB2 SGK1 SIGLEC7 SIRPB1 SLAMF7 SLC25A19 SLC25A47 SLC2A6 SLC39A13 SLC43A2 SOCS1 SP1 SPG11 SRRM1 SRSF3 SRSF5 SRSF7 ST3GAL1 STAT1 STK40 SYNGR2 TAGAP TINF2 TIPARP TLR10 TM4SF20 TM6SF1 TMBIM4 TMEM259 TMSB4X TNFSF10 TNRC6B TOMM40L TPM3 TRA2B TRIM38 TRIM69 TRMO TSPOAP1 TSSC4 TXNIP TYMP TYROBP UBP1 UQCR10 USF1 USO1 USP15 USP42 WDR74 YEATS4 YES1 ZBTB4 ZC3H4 ZEB2 ZFAND5 ZFP36 ZFP36L1 ZMPSTE24 ZNF223 ZNF267 ZNF484

Column: 13059_2014_494_MOESM1_ESM.xlsx-S1_7_BindingIntervals_BI-Unnamed_6
Genes (471): ACTB ACTR2 ADCY7 AFF1 AGBL5 AHR AKT1S1 AKT2 ALCAM ALKBH5 ALOX5 ALOX5AP ANKRD22 APOC1 APOL2 ARAP1 ARF6 ARIH1 ARPC1B ARRDC3 ASGR2 ATF7IP ATP6V1C1 AZI2 B2M B4GALT3 BACC1 BCL10 BCL6 BCLAF1 BRD2 BSCL2 BTG1 BTN2A1 BTN2A2 BTN3A1 BTN3A2 BTN3A3 C12orf60 C6orf62 C9orf72 CACYBP CALHM6 CALM2 CAP1 CBX5 CCDC124 CCDC174 CCDC57 CCDC9B CCL2 CCL8 CCNG2 CCNL1 CCR1 CD274 CD55 CD68 CD69 CD7 CD74 CD81 CD83 CD86 CDC5L CDK19 CDKN1A CDNF CEBPB CEBPZOS CEP120 CHLSN CHMP1B CIMAP1B CIRBP CLEC10A CLK1 CMKLR1 COQ10B COX14 CREM CTBS CTSB CTSZ CXCL10 CXCL9 CXXC1 CYB5D2 DAPP1 DAZAP2 DDAH2 DDX3X DDX3Y DDX5 DENND4A DENND4B DIABLO DMXL2 DNAJA1 DNAJC27 DPAGT1 DUSP1 DUSP28 DUSP6 DYNC2I2 EEF1A1 EEF2 EIF1 EIF1B EIF4A1 EIF4A2 EIF4G2 EIF5 ENSA ENTPD1 ERLIN2 ERP29 ETF1 ETV6 FBXL18 FCHO1 FER FGL2 FIZ1 FKBP2 FOS FOSB FOXN2 FTH1 FTL FUS FUZ G3BP2 GART GATAD2A GBP1 GBP2 GBP5 GLS GLUL GOLGB1 GSK3B GTF2A1 H1-2 H1-4 H2AC21 H2AC7 H2BC15 H2BC21 H2BC5 H3-3B H4C16 H4C4 H4C5 H4C8 HAUS5 HECA HEXIM1 HIPK1 HLA-A HLA-B HLA-C HLA-DMA HLA-DMB HLA-DOA HLA-DOB HLA-DPA1 HLA-DPB1 HLA-DQA1 HLA-DQB1 HLA-DRA HLA-DRB1 HLA-DRB5 HLA-E HLA-F HNRNPA1 HNRNPA2B1 HNRNPC HNRNPH1 HNRNPH3 HNRNPK HNRNPL HNRNPUL2 HSF4 HSP90AA1 HSP90AB1 IBA57 IDO1 IER2 IER5 IFI16 IFI30 IFNGR1 IFRD1 IL15 IL16 ILF2 IRF1 IRF2 IRF2BP2 IRF7 JMJD1C JUN JUNB JUND KAT7 KDM4A KDM4C KDM7A KHDC4 KLF2 KLF6 KLF7 KLF9 KLHDC7B KLHL24 KRTCAP2 LAP3 LCP2 LEMD2 LRCH3 LRIF1 LY9 LYZ MACC1 MAFB MANF MAPRE2 MARCKS MAST3 MED25 MED28 MEMO1 MEPCE MGAT1 MKNK2 MOG MORF4L1 MPDU1 MR1 MRPL42 MS4A14 MS4A7 MSL2 MTMR6 MXD4 MXI1 MYBPC2 NABP1 NAGK NASP NCF4 NCKAP1L NCOA7 NDUFA6 NDUFAF3 NEK10 NEK9 NFKB2 NFKBIA NFYC NOP53 NSRP1 NUDT15 NUMA1 OAZ1 ODAD3 OGDH OLFML2A OMA1 OPA3 OTUD1 P2RX1 P4HA1 PABPC1 PARVG PBLD PCF11 PCGF1 PCYT1A PLAAT4 PLEK PLEKHO1 PMAIP1 PNISR PNKP PNRC1 POLR3E POP4 PPIA PPP1R10 PPP1R15A PPP2R5D PPP4R3B PRDM10 PREPL PRMT2 PRR14 PRRC2C PSMB8 PSMD3 PTBP1 PTK6 PTMA PTMS PURB RAB10 RAB30 RAB4B RAB7A RALGDS RAPGEF2 RB1 RBM39 RBM7 REL REXO1 RFX1 RFX3 RFX5 RGS5 RHBDF2 RHOB RHOQ RNF135 RNF149 RNF181 ROCK1 RPAIN RPL12 RPL13A RPL15 RPL21 RPL22L1 RPL28 RPL3 RPLP1 RPS11 RPS20 RPS27 RPS29 RPS9 RSL24D1 RSRP1 RXRB SAP18 SARAF SAT1 SBDS SCAF1 SCAF11 SCO2 SCYL3 SDE2 SEC23IP SECISBP2 SETDB2 SFPQ SGK1 SHF SIGLEC7 SIRPB1 SIRT4 SLAMF7 SLC25A19 SLC25A47 SLC2A3 SLC2A6 SLC39A10 SLC39A13 SLC43A2 SLX4IP SMARCD2 SOCS1 SOX12 SP1 SPG11 SPOP SRRM1 SRSF3 SRSF5 SRSF7 ST3GAL1 STAT1 STAT3 STK40 SUCO SULT2B1 SUPT5H SYNGR2 TAF10 TAGAP TAGLN2 TANK TAP1 TBCCD1 TENT5C THAP2 TINF2 TIPARP TLR10 TM4SF20 TM6SF1 TMBIM4 TMEM107 TMEM126A TMEM243 TMEM259 TMSB4X TNF TNFAIP8 TNFSF10 TNFSF9 TNRC6B TOMM40L TPGS1 TPM3 TPP1 TRA2B TRIM26 TRIM38 TRIM69 TRMO TSC22D3 TSPOAP1 TSPYL1 TSPYL4 TSSC4 TUBA1A TXNIP TYMP TYROBP UBC UBD UBE2D3 UBP1 UCP2 UQCR10 USF1 USO1 USP15 USP42 USPL1 VCP WDR54 WDR74 WIPF2 XPO6 YEATS4 YPEL5 YWHAQ YWHAZ ZBTB10 ZBTB4 ZC3H4 ZC3H6 ZEB2 ZFAND5 ZFP36 ZFP36L1 ZMPSTE24 ZMYND8 ZNF184 ZNF223 ZNF267 ZNF350 ZNF429 ZNF484 ZNF574 ZNF672 ZSCAN18

Column: 13059_2014_494_MOESM1_ESM.xlsx-S1_17_CIITA_upstream_reg-All_CIITA
Genes (112): ARID1A ATF2 BCL6 CARM1 CBX2 CCND1 CDKN2C CEBPA CIITA CNOT7 CREB1 CREBBP CXXC1 DRAP1 EHMT2 ELK1 ELK3 ELOA EP300 ESR1 ESR2 EZH2 FOSB FOXG1 FOXO1 FOXO3 FOXO4 GFI1 GTF2B HBP1 HDAC4 HDAC5 HDAC7 HSF1 IKZF3 ING4 IRF1 IRF2 IRF3 IRF4 IRF7 IRF8 IRF9 JUN JUNB JUND KLF4 KLF5 LITAF MAX MDM2 MED14 MEF2A MITF MNT MYC NANOG NCOR2 NFE2L2 NFIL3 NFKB1 NFKBIA NFYC NLRC5 NR3C1 NR3C2 NR4A1 PATZ1 PGR PHB2 PML PPARGC1A PRDM16 RARB RB1 RBPJ REL RELA RELB RFX5 RFXANK RFXAP SALL2 SATB1 SIN3A SIN3B SMAD7 SMARCA4 SNW1 SP1 SPI1 SRF STAT1 STAT2 STAT3 STAT6 TADA3 TAF6 TBP TCF21 TFEB TP53 TRIM29 TSC22D3 TSG101 USF1 VAV1 VHL YES1 ZBTB17 ZFP36 ZNF366

Column: 13059_2014_494_MOESM1_ESM.xlsx-S1_17_CIITA_upstream_reg-CE_marks_CIITA_overlapping_RFX5
Genes (84): ATF2 CARM1 CEBPA CIITA CNOT7 CREB1 CREBBP CTCF DRAP1 ELK3 ESR1 FOSB FOXO1 FOXO3 GABPB1 GTF2B HBP1 HDAC5 HDAC6 HDAC9 HMGN1 HSF1 IRF1 IRF2 IRF4 IRF7 IRF9 JUN JUND KLF9 MED14 MEF2A MYC NANOG NCOA6 NCOR2 NFE2L2 NFIL3 NFKB1 NFYA NFYC NLRC5 NR3C1 NR3C2 NR4A1 NUPR1 PGR PHB2 PIAS3 PML PPARGC1A RBPJ REL RELA RELB RFX5 RFXANK RFXAP RUNX1T1 SATB1 SIN3A SMARCA4 SP1 SPI1 SRF STAT1 STAT2 STAT3 TAF4B TBP TBPL1 TCF4 TFEB TP53 TRIM29 USF1 USF2 VAV1 VHL YES1 YY1 ZFP36 ZNF148 ZNF366

Column: 13059_2014_494_MOESM1_ESM.xlsx-S1_17_CIITA_upstream_reg-CIITA_not_RFX5
Genes (105): ARID1A ATF2 ATF4 BCL6 BRCA1 CARM1 CBX2 CDKN2A CDKN2C CREBBP CXXC1 ELK1 ELK3 ELOA EP300 ESR1 ESR2 EZH2 FOSB FOXG1 FOXO1 FOXO3 FOXO4 FOXP3 GFI1 GPS2 GTF2B HBP1 HDAC11 HDAC5 HDAC6 HDAC7 HMGN1 IFI16 IKZF3 ING4 IRF1 IRF3 IRF4 IRF7 IRF8 JUN JUNB JUND KLF4 KLF5 LCOR LITAF MAX MECOM MED14 MEF2A MITF MNT MYC MYCN NCOA6 NCOR2 NFATC2 NFE2L2 NFKB1 NFYC NR3C1 PATZ1 PGR PIAS3 PPARGC1A PPRC1 PRDM16 RARB RB1 RBPJ REL RELA RELB SALL2 SIN3A SIN3B SMAD7 SMARCA4 SNW1 SOAT1 SP1 SPI1 SRF STAT1 STAT2 STAT3 STAT6 SUPT16H TADA3 TAF6 TBP TBPL1 TCF21 TCF4 TFAP2A TP53 TRIM29 TSC22D3 TSG101 VHL YEATS4 YES1 ZFP36

Column: 13059_2014_494_MOESM1_ESM.xlsx-S1_17_CIITA_upstream_reg-MHC_all_CIITA_Bis; 13059_2014_494_MOESM1_ESM.xlsx-S1_20_MonoIFN_CIITA_upstream_re-Monocytes_induced_IFN_MHC_all_CIITA
Genes (39): BRCA1 CIITA CREB1 CREBBP CTCF CUX1 DRAP1 EGR1 FOXO3 GFI1 HDAC11 HLA-C HSF2 IRF3 JUN KAT2B LITAF NFATC2 NFKB1 NFKBIA NLRC5 NPM1 PML POU2F1 PPARD RELB RFX5 RFXANK RFXAP RORC SIN3A SMAD7 SOAT1 STAT1 STAT6 TBP XBP1 YES1 YY1

Column: 13059_2014_494_MOESM1_ESM.xlsx-S1_17_CIITA_upstream_reg-Non_MHC_all_CIITA
Genes (101): ARID1A ATF2 ATF4 BCL6 CARM1 CBX2 CDKN2C CEBPA CNOT7 CREBBP CXXC1 DRAP1 EHMT2 ELK1 ELK3 ELOA ESR1 ESR2 EZH2 FOSB FOXG1 FOXO1 FOXO3 FOXO4 FOXP3 GTF2B HBP1 HDAC4 HDAC5 HDAC7 HSF1 IKZF3 ING4 IRF1 IRF2 IRF3 IRF4 IRF7 IRF8 IRF9 JUN JUNB JUND KLF4 KLF5 MAX MDM2 MED14 MEF2A MITF MNT MYC NANOG NCOR2 NFE2L2 NFIL3 NFKB1 NFYC NR3C1 NR3C2 NR4A1 PATZ1 PGR PHB2 PPARGC1A PRDM16 RARB RBPJ REL RELA RELB RFX5 SALL2 SATB1 SIN3A SIN3B SMARCA4 SNW1 SP1 SPI1 SRF STAT1 STAT2 STAT3 TADA3 TAF6 TBP TCF21 TFAP2A TFEB TP53 TRIM29 TSC22D3 TSG101 USF1 VAV1 VHL YES1 ZBTB17 ZFP36 ZNF366

Column: 13059_2014_494_MOESM1_ESM.xlsx-S1_17_CIITA_upstream_reg-Non_MHC_non_known_targets_all_CIITA
Genes (98): ARID1A ATF2 ATF4 BCL6 CARM1 CBX2 CDKN2C CEBPA CREBBP CXXC1 DRAP1 EHMT2 ELK1 ELK3 ELOA ESR1 ESR2 EZH2 FOSB FOXG1 FOXO1 FOXO3 FOXO4 FOXP3 GTF2B HBP1 HDAC4 HDAC5 HDAC7 HSF1 IKZF3 ING4 IRF1 IRF2 IRF3 IRF4 IRF7 IRF8 IRF9 JUN JUNB JUND KLF4 KLF5 MAX MDM2 MED14 MEF2A MITF MNT MYC NANOG NCOR2 NFE2L2 NFIL3 NFKB1 NFYC NR3C1 NR3C2 NR4A1 PATZ1 PGR PHB2 PPARGC1A PRDM16 RARB RBPJ REL RELA RELB SALL2 SATB1 SIN3A SIN3B SMARCA4 SNW1 SP1 SPI1 SRF STAT1 STAT2 STAT3 TADA3 TAF6 TBP TCF21 TFAP2A TP53 TRIM29 TSC22D3 TSG101 USF1 VAV1 VHL YES1 ZBTB17 ZFP36 ZNF366

Column: 13059_2014_494_MOESM1_ESM.xlsx-S1_18_Bcell_CIITA_upstream_reg-B_cells_all_CIITA
Genes (49): ATF2 CIITA CNOT7 CREB1 CTCF DRAP1 ELK3 GTF2B HDAC5 HDAC6 HDAC9 HMGN1 HSF1 IRF2 JUN KLF9 MED14 MEF2A MITF MYC NANOG NCOA6 NCOR2 NLRC5 NR3C1 PGR PML RBPJ REL RELB RFX5 RFXANK RFXAP RUNX1T1 SATB1 SIN3A SMARCA4 SRF STAT3 SUPT16H TBP TBPL1 TP53 TRIM29 USF2 VAV1 XBP1 YES1 ZNF366

Column: 13059_2014_494_MOESM1_ESM.xlsx-S1_18_Bcell_CIITA_upstream_reg-B_cells_CE_marks_CIITA_overlapping_RFX5
Genes (55): ATF2 ATF6 CIITA CNOT7 CREB1 CTCF DRAP1 ELK3 FOXL2 GTF2B HDAC5 HDAC6 HDAC9 HMGN1 HSF1 IRF1 IRF2 JUN KLF9 MED14 MEF2A MYC NANOG NCOA6 NCOR2 NLRC5 NR3C1 NR3C2 PGR PML RBPJ REL RELB RFX5 RFXANK RFXAP RUNX1T1 SATB1 SIN3A SMARCA4 SRF STAT3 TAF5 TAF6 TBP TBPL1 TP53 TRIM29 TSC22D3 USF1 USF2 VAV1 YES1 ZFP36 ZNF366

Column: 13059_2014_494_MOESM1_ESM.xlsx-S1_18_Bcell_CIITA_upstream_reg-B_cells_MHC_all_CIITA
Genes (18): CIITA CREB1 CTCF CUX1 DRAP1 FOS HLA-C NLRC5 PML POU2F1 RFX5 RFXANK RFXAP SIN3A TBP XBP1 YES1 YY1

Column: 13059_2014_494_MOESM1_ESM.xlsx-S1_18_Bcell_CIITA_upstream_reg-B_cells_nonMHC_all_CIITA
Genes (42): ATF2 CNOT7 DRAP1 ELK3 GTF2B HDAC5 HDAC6 HDAC9 HMGN1 HSF1 IRF2 JUN KLF9 MAX MED14 MEF2A MITF MYC NANOG NCOA6 NCOR2 NR3C1 PGR RBPJ REL RELB RFX5 RUNX1T1 SATB1 SMARCA4 SRF STAT3 SUPT16H TBP TBPL1 TP53 TRIM29 USF2 VAV1 YES1 ZFP36 ZNF366

Column: 13059_2014_494_MOESM1_ESM.xlsx-S1_18_Bcell_CIITA_upstream_reg-B_cells_non_MHC_no_known_targets_all_CIITA
Genes (39): ATF2 DRAP1 ELK3 GTF2B HDAC5 HDAC6 HDAC9 HMGN1 HSF1 JUN KLF9 MAX MED14 MEF2A MITF MYC NANOG NCOA6 NCOR2 NR3C1 PGR RBPJ REL RELB RUNX1T1 SATB1 SRF STAT3 SUPT16H TBP TBPL1 TP53 TRIM29 USF1 USF2 VAV1 YES1 ZFP36 ZNF366

Column: 13059_2014_494_MOESM1_ESM.xlsx-S1_19_Mono_CIITA_upstream_reg-Monocytes_all_CIITA
Genes (54): ATF1 ATF6 BACH1 CARM1 CIITA CREM CTCF DRAP1 ELF3 ELK3 ESR1 FOSB FOXO4 GTF2B HBP1 HMGN1 JUNB JUND LEF1 NCOA6 NCOR2 NFE2L2 NFYA NFYB NFYC NLRC5 NR3C2 PGR PIAS3 PML POU2F1 PPARGC1A RB1 RBPJ RFX5 RFXANK RFXAP SATB1 SIN3A SMARCA4 SMARCE1 STAT3 SUPT16H TAF5 TBP TBPL1 TCF4 TFEB TP53 VHL YBX1 YES1 YY1 ZFP36

Column: 13059_2014_494_MOESM1_ESM.xlsx-S1_19_Mono_CIITA_upstream_reg-Monocytes_CE_marks_CIITA_overlapping_RFX5
Genes (55): ATF1 ATF6 BACH1 CARM1 CIITA CREM CTCF DRAP1 ELF3 ELK3 ESR1 ESR2 FOSB FOXO4 GTF2B HBP1 HMGN1 JUNB JUND LEF1 MITF NCOA6 NCOR2 NFE2L2 NFYA NFYB NFYC NLRC5 NR3C2 PIAS3 PML POU2F1 PPARGC1A RB1 RBPJ RFX5 RFXANK RFXAP SATB1 SIN3A SMARCA4 SMARCE1 STAT3 TAF5 TBP TBPL1 TCF4 TFEB TP53 VHL XBP1 YBX1 YES1 YY1 ZFP36

Column: 13059_2014_494_MOESM1_ESM.xlsx-S1_19_Mono_CIITA_upstream_reg-Monocytes_CIITA_not_RFX5
Genes (5): EHF PGR PPRC1 SUPT16H YES1

Column: 13059_2014_494_MOESM1_ESM.xlsx-S1_19_Mono_CIITA_upstream_reg-Monocytes_MHC_all_CIITA
Genes (17): CIITA CREB1 CTCF DRAP1 HLA-C NFKB1 NLRC5 PML POU2F1 RFX5 RFXANK RFXAP SATB1 SIN3A XBP1 YES1 YY1

Column: 13059_2014_494_MOESM1_ESM.xlsx-S1_19_Mono_CIITA_upstream_reg-Monocytes_non_MHC_all_CIITA
Genes (45): ATF1 ATF6 BACH1 CARM1 CREM ELF3 ELK3 ESR1 ESR2 FOSB FOXO4 GTF2B HBP1 HMGN1 JUNB JUND LEF1 MITF NCOA6 NCOR2 NFE2L2 NFYA NFYB NFYC NR3C2 PGR PIAS3 PPARGC1A RB1 RBPJ RFX5 SMARCA4 SMARCE1 STAT3 SUPT16H TAF5 TBP TBPL1 TCF4 TFEB TP53 VHL YBX1 YES1 ZFP36

Column: 13059_2014_494_MOESM1_ESM.xlsx-S1_19_Mono_CIITA_upstream_reg-Monocytes_non_MHC_no_known_targets_all_CIITA
Genes (44): ATF1 ATF6 BACH1 CARM1 CREM ELF3 ELK3 ESR1 ESR2 FOSB FOXO4 GTF2B HBP1 HMGN1 JUNB JUND LEF1 MITF NCOA6 NCOR2 NFE2L2 NFYA NFYB NFYC NR3C2 PGR PIAS3 PPARGC1A RB1 RBPJ SMARCA4 SMARCE1 STAT3 SUPT16H TAF5 TBP TBPL1 TCF4 TFEB TP53 VHL YBX1 YES1 ZFP36

Column: 13059_2014_494_MOESM1_ESM.xlsx-S1_20_MonoIFN_CIITA_upstream_re-Monocytes_induced_IFN_all_CIITA
Genes (131): ARID1A ATF4 BCL6 BRCA1 CARM1 CBX2 CCND1 CDKN2A CDKN2C CEBPA CIITA CNOT7 CREBBP CXXC1 DRAP1 ELK1 ELK3 ELOA EP300 ESR1 ESR2 EZH2 FOS FOSB FOXG1 FOXO1 FOXO3 FOXO4 FOXP3 GABPB1 GFI1 GMNN GPS2 GTF2B HBP1 HDAC11 HDAC3 HDAC5 HDAC6 HDAC7 HMGN1 HOXA5 HOXA9 IFI16 IKZF3 ING4 IRF1 IRF2 IRF3 IRF4 IRF7 IRF8 IRF9 JUN JUNB JUND KAT5 KLF4 LCOR LITAF MAX MDM2 MECOM MEF2A MNT MYC MYCN NCOA6 NCOR2 NFATC2 NFE2L2 NFIL3 NFKB1 NFKBIA NFYC NLRC5 NR3C1 NR4A1 PATZ1 PGR PIAS3 PKNOX1 PML PPARD PPARG PPARGC1A PPRC1 PRDM16 PYCARD RARB RB1 RBPJ REL RELA RELB RFX5 RFXANK RFXAP RNF2 SALL2 SIN3A SIN3B SMAD7 SMARCA4 SNW1 SOAT1 SP1 SPI1 SRF STAT1 STAT2 STAT3 STAT6 TADA3 TAF4B TAF6 TBP TBPL1 TCF21 TCF4 TFAP2A TFEB TP53 TRIM29 TSG101 VHL YEATS4 YES1 YY1 ZFP36 ZNF148

Column: 13059_2014_494_MOESM1_ESM.xlsx-S1_20_MonoIFN_CIITA_upstream_re-Monocytes_induced_IFN_CE_marks_CIITA_overlapping_RFX5
Genes (70): ATF1 BACH1 BCL3 CARM1 CEBPA CIITA CNOT7 CREBBP CTCF CUX1 ELF3 EZH2 FOS FOSB FOXO1 FOXO3 GABPA GABPB1 GATA6 GTF2B IRF1 IRF2 IRF4 IRF7 IRF8 IRF9 JUN JUND LEF1 MNT MYC NFE2L2 NFIL3 NFKB1 NFYB NFYC NLRC5 NR3C1 NR3C2 NR4A1 NUPR1 PHB2 PIAS3 PML PRDM1 RARB REL RELA RELB RFX5 RFXANK RFXAP SATB1 SIN3A SIN3B SMAD7 SMARCA4 SP1 SPI1 STAT1 STAT2 STAT3 TAF4B TAF5 TBP TP53 VHL YES1 YY1 ZNF148

Column: 13059_2014_494_MOESM1_ESM.xlsx-S1_20_MonoIFN_CIITA_upstream_re-Monocytes_induced_IFN_CIITA_not_RFX5
Genes (111): ARID1A ATF4 BCL6 BRCA1 CARM1 CBX2 CDKN2A CDKN2C CNOT7 CREBBP CXXC1 EHF ELK1 ELK3 ELOA EP300 ESR1 ESR2 EZH2 FOSB FOXG1 FOXO1 FOXO3 FOXO4 FOXP3 GFI1 GMNN GPS2 GTF2B HBP1 HDAC11 HDAC5 HDAC6 HDAC7 HMGN1 HOXA5 HOXA9 IFI16 IKZF3 ING4 IRF1 IRF3 IRF4 IRF7 IRF8 JUN JUNB JUND KAT5 KLF4 LCOR LITAF MAX MECOM MEF2A MITF MNT MYC MYCN NCOA6 NCOR2 NFATC2 NFE2L2 NFKB1 NFYC NR3C1 PATZ1 PGR PIAS3 PKNOX1 PPARGC1A PPRC1 PRDM16 PYCARD RARB RB1 RBPJ REL RELA RELB RNF2 SALL2 SIN3A SIN3B SMAD7 SMARCA4 SNW1 SOAT1 SP1 SPI1 SRF STAT1 STAT2 STAT3 STAT6 TADA3 TAF4B TAF6 TBP TBPL1 TCF21 TCF4 TFAP2A TP53 TRIM29 TSG101 VHL YEATS4 YES1 ZFP36 ZNF148

Column: 13059_2014_494_MOESM1_ESM.xlsx-S1_20_MonoIFN_CIITA_upstream_re-Monocytes_induced_IFN_non_MHC_all_CIITA
Genes (115): ARID1A ATF4 BCL6 CARM1 CBX2 CDKN2A CDKN2C CEBPA CNOT7 CREBBP CXXC1 EHF ELK1 ELK3 ELOA EP300 ESR1 ESR2 EZH2 FOSB FOXG1 FOXO1 FOXO3 FOXO4 FOXP3 GABPB1 GMNN GPS2 GTF2B HBP1 HDAC3 HDAC5 HDAC6 HDAC7 HMGN1 HOXA5 HOXA9 IFI16 IKZF3 ING4 IRF1 IRF2 IRF3 IRF4 IRF7 IRF8 IRF9 JUN JUNB JUND KAT5 KLF4 LCOR MAX MDM2 MECOM MEF2A MITF MNT MYC MYCN NCOA6 NCOR2 NFE2L2 NFIL3 NFKB1 NFYC NR3C1 NR4A1 NUPR1 PATZ1 PGR PIAS3 PKNOX1 PPARG PPARGC1A PPRC1 PRDM16 PYCARD RARB RB1 RBPJ REL RELA RELB RFX5 RNF2 SALL2 SIN3A SIN3B SMARCA4 SNW1 SP1 SPI1 SRF STAT1 STAT2 STAT3 TADA3 TAF4B TAF6 TBP TBPL1 TCF21 TCF4 TFAP2A TFEB TP53 TRIM29 TSG101 VHL YEATS4 YES1 ZFP36 ZNF148

Column: 13059_2014_494_MOESM1_ESM.xlsx-S1_20_MonoIFN_CIITA_upstream_re-Monocytes_induced_IFN_non_MHC_no_known_targets_all_CIITA
Genes (112): ARID1A ATF4 BCL6 CARM1 CBX2 CDKN2A CDKN2C CEBPA CNOT7 CREBBP CXXC1 EHF ELK1 ELK3 ELOA EP300 ESR1 ESR2 EZH2 FOSB FOXG1 FOXO1 FOXO3 FOXO4 FOXP3 GABPB1 GMNN GPS2 GTF2B HBP1 HDAC3 HDAC5 HDAC6 HDAC7 HMGN1 HOXA5 HOXA9 IFI16 IKZF3 ING4 IRF1 IRF2 IRF3 IRF4 IRF7 IRF8 IRF9 JUN JUNB JUND KAT5 KLF4 LCOR MAX MDM2 MECOM MEF2A MITF MNT MYC MYCN NCOA6 NCOR2 NFE2L2 NFIL3 NFKB1 NFYC NR3C1 NR4A1 PATZ1 PGR PIAS3 PKNOX1 PPARG PPARGC1A PPRC1 PRDM16 PYCARD RARB RB1 RBPJ REL RELA RELB RNF2 SALL2 SIN3A SIN3B SMARCA4 SNW1 SP1 SPI1 SRF STAT1 STAT2 STAT3 TADA3 TAF4B TAF6 TBP TBPL1 TCF21 TCF4 TFAP2A TP53 TRIM29 TSG101 VHL YEATS4 YES1 ZFP36 ZNF148
